Paper: PMC10561949
Source: Rummagene, which extracts columns of genes from supplementary tables. Genes are given as human symbols even where the study used another organism, and not in the table's order.

Column: 0034-7167-reben-76-03-e20220367.nxml--Questions
Caption: the agreement among judges, the Content Validity Index was performed for each assessed scene (**Table 1**)  Content Validity Index values according to judges’ assessment for each storyboard scene, Chapecó, Santa Catarina, Brazil, 2022Lay judgesC1C2C3C4C5C6C7C8C9C10C11C12C13C14Mean CVI
Genes (9): C12orf57 C2 C3 C4A C5 C6 C7 C9 SUPT20H
